Paper: PMC8877469
Gene lists read by software from the paper's tables and supplementary files (Rummagene). Names were converted to human gene symbols, whatever the organism studied; row order is not kept.

Column: v1.xml-Table_1-Protein_Symbol
Genes (13): HSPA5 MYL6B MYH10 ACTG2 MYH9 CLTC MYL6 TPM1 TPM4 SEC13 UBR4 ACTG1 MYL12A
